Source: Rummagene, which extracts columns of genes from supplementary tables. Genes are given as human symbols even where the study used another organism, and not in the table's order.

Genes (55): TERT, SETD2, BRCA1, PRKN, CDKN2A, RB1, AKT3, LRP1B, MTHFR, IL7R, MET, RICTOR, KRAS, CDKN1B, SOX2, FLCN, QKI, MEN1, FGFR1, ATR, LZTR1, ROS1, HGF, PTEN, DPYD, XPC, BCL2, ARID1A, EGFR, ERBB2, JAK2, TUBB3, VEGFA, TET2, RET, PIK3C3, APC, ZNF217, SMARCA4, TP53, NOTCH2, PDGFRB, FANCE, BRAF, JAK1, ERBB3, ERBB4, MYC, KEAP1, PKHD1, CDK12, TSC1, MTOR, GNAS, GRIN2A
Column: Table_2.xlsx-sheet1-Unnamed_1
Caption: Click here for additional data file

Paper: PMC8796852
